Paper: PMC8685507
Gene lists read by software from the paper's tables and supplementary files (Rummagene). Names were converted to human gene symbols, whatever the organism studied; row order is not kept.

Column: Table2.XLSX-Table_S2-Unnamed_0
Caption: Click here for additional data file
Genes (442): E2F8 GMEB2 GTF3C5 PIAS1 TWIST1 MIER1 ZNF394 MTA3 TRIM28 CDX2 ETV5 ME3 FANCD2 TEAD3 GLI3 FXR2 INO80 BCOR ZNF48 GLIS3 SPI1 NCOR2 NELFA SOX13 MEF2C TEAD1 EBF3 TFDP1 AFF4 HIF1A GFI1 OGG1 HEXIM1 BRD4 MEIS1 DIDO1 TP53BP1 BAP1 NR2F2 SMAD5 STAT1 CBX6 REST BRD7 GABPB1 TCF4 MYRF CBFA2T2 PBX1 PKNOX1 LDB1 HBP1 SRC CEBPG E2F1 DTL ERCC6 STAT4 RARA KMT2C EED MED26 ZEB1 STAG1 NBN ZBTB11 FOXP3 TCF7L2 BCL11A EBF1 NONO MECP2 ERG PALB2 ILF3 NFKB1 SMAD3 SUMO2 ZFP91 SIRT1 RXRA RAD51 LMNA SMARCA4 NRIP1 CDK8 MTA1 RCOR1 NR2F6 HAND2 ELL2 ZHX1 ZNF121 GABPA NFE2L2 ZNF335 SS18 TAF7 RB1 PGR ELK3 MBD4 ETV1 ESCO2 INTS12 WRNIP1 SP5 NIPBL BACH2 SNAI2 MNT DEK MYOCD MLLT1 ZNF512B ARID1B BACH1 EZH1 MECOM PCBP1 SP4 ZNF654 PEX2 RFXANK STAG2 CTBP1 NELFE TEAD4 ZNF639 ELF3 ATF7 JMJD1C MYB HCFC1 E4F1 TWIST2 KLF8 E2F4 PRDM6 NFKB2 BRCA1 CDK7 FGFR1 PBX3 DCP1A POU5F1 MEIS2 EGR2 ARID4B RAD21 PHF5A LMNB1 SREBF1 STAT2 MAFK ZNF574 CDK2 ZFHX2 CENPA HDAC2 NFRKB MAFF UBTF KLF12 THAP11 APC HIC1 SMAD1 CUL4A SMC3 MITF ZNF467 ESR1 BCLAF1 MBD1 SRF USF2 ZBTB2 ZNF281 MYH11 CBFB PBXIP1 PBX4 FOXO1 KLF16 SSU72 SMARCB1 TCF7L1 MEF2D KDM6B DDX20 POU2F2 ZBTB7A DDX5 MLX EPAS1 ELF1 MBD3 SP3 SNAI1 KMT2B MEN1 NR2F1 TFAP4 CBX3 LAMB3 NCAPH2 ZNF600 SOX17 GREB1 ZEB2 SUZ12 CXXC1 NOTCH1 MYNN SOX5 CCNT2 HDAC6 AFF1 GLIS2 NFIC PPARD IKZF2 ZNF263 HMGA1 KLF13 TRPS1 NOTCH3 TRIM24 SLC30A9 CBFA2T3 CBX7 ZNF580 SIN3B MSC HMGXB4 MAFB ZBTB25 AHR EHMT2 ZKSCAN8 GLI1 ETS1 ZNF644 ZNF444 PRDM1 ID1 AGO1 ZNF407 SMARCA2 TGIF2 TAL1 ZNF687 HINFP CHD2 FOXP1 NR1H2 ZKSCAN1 ARID1A NCOA2 MAZ DMAP1 PMEPA1 INTS3 CDK9 NCOA1 GATA6 MAF CASZ1 ATF2 ARNT SUPT5H FOXN3 GATAD2A PROX1 NFE2L1 SIX5 ZFP69B MXD4 ATF1 MIER3 ZNF341 SIN3A GATA3 KMT2A E2F7 MYBL2 ZNF680 KDM4B ZNF92 JUND ADNP CREBBP SMARCE1 FUS SRSF3 EGLN2 ZNF366 PDHX RELB ZC3H8 PPARG GRHL2 NCOR1 ZNF549 SCML2 SETX RING1 SKI ORC2 TARDBP ZHX2 KAT8 PML CREB1 MED1 ZFHX3 REL CHD7 CEBPA ZNF823 RUNX1T1 CDKN1B SMAD2 RNGTT KDM5C AR HSF1 ZBTB40 ZNF140 TET2 BMI1 SON RFX1 EP400 ZBTB6 PATZ1 TCF25 ETV4 ZBTB17 BRD3 IKZF1 SP1 BHLHE40 FOXO3 PRPF4 RUNX3 TAF3 HNF4A PBX2 TBP HMG20A ZNF592 PAX5 GATAD1 FLI1 BCL6B CNOT3 MZF1 HEY1 ZNF76 LEF1 TCF3 ERCC2 TBX2 GLI2 RBM22 NR3C1 HNRNPLL KDM5B YBX1 HNRNPK LYL1 TBL1XR1 NFATC1 ZNF692 ESRRA EZH2 ZNF384 SPIB ETV2 ZBED5 HDAC8 BRD9 CHD1 RBFOX2 HMGN3 ASCL2 FANCL CHD8 ZNF24 PRMT1 MYCN RUNX2 WDR5 HDGF TCF12 MXD3 CREM MCM7 EOMES FOXP2 RNF2 ZBTB48 HEYL STAT5A RUNX1 GTF2F1 ASXL1 PHF2 CLOCK TFE3 ARID2 NR2C1 SP2 ZBED1 IRF4 HIRA KLF9 CPSF3 DDX21 MTA2 SP140 EP300 ASF1A ZNF770 MEF2A LMO2 BCL6 TET1 HDAC1 XRCC5 STAT5B PTBP1 TRIM22 CHD4 MIER2 ZBTB26 NRF1 GTF2B SSRP1 IKZF5

Column: Table3.XLSX-Table_S3-Unnamed_0
Caption: Click here for additional data file
Genes (55): LAMA2 COMP ITGA1 ITGB8 CD36 LAMB1 SDC1 VWF TNXB LAMC1 AGRN LAMB3 ITGA10 ITGB1 ITGB3 RELN ITGA8 LAMB2 ITGA2 ITGAV COL4A1 HSPG2 THBS4 LAMC2 THBS1 COL4A2 FN1 LAMA3 THBS2 CD47 ITGA11 SPP1 COL1A1 TNC DAG1 LMNA ITGB4 COL6A3 ITGB5 THBS3 COL6A2 ITGA3 COL9A3 HMMR ITGA5 SDC4 ITGA6 ITGB7 COL1A2 ITGA7 COL6A1 LAMA4 ITGB6 SV2A ITGA4
